Source: Rummagene, which extracts columns of genes from supplementary tables. Genes are given as human symbols even where the study used another organism, and not in the table's order.

Genes (44): AJAP1 ALAS1 ATP9A B3GALT1 CCR1 CELF2 CELF6 DNAH3 EPM2A FMNL1 FOXF1 FOXK2 GAL HEXIM2 IRF2BP2 IRF8 KLF5 LAMA2 LYPD6 LYPD6B MN1 MPC1 NDUFA12 NFATC2 PRRT1B PTPRK RAPGEF1 RNF4 RPS6KA2 SHB SLC25A51 STK39 TESMIN TLR9 TMCC3 TNIP2 TOMM20 USP6NL WDR45B XCR1 ZFAND4 ZNF316 ZNF853 ZP2
Column: 13148_2026_2094_MOESM2_ESM.xlsx-Sig_DMTWs_in_mild-Unnamed_10

Paper: PMC13049855
